Gene lists read by software from the paper's tables and supplementary files (Rummagene). Names were converted to human gene symbols, whatever the organism studied; row order is not kept.

Genes (31): AGFG2 CYTH1 ASAP2 GIT1 GIT2 PSD2 ARFGEF1 CYTH3 AGAP2 ADAP2 ARAP3 ACAP2 PSD AGAP6 ASAP1 ARAP1 ARF1 IQSEC1 ARFGAP3 CYTH4 ARAP2 ACAP3 ARFGAP1 SMAP2 ARF6 ARFGAP2 ARFGEF2 CYTH2 PSD4 SMAP1 IQSEC2
Column: 41467_2023_43848_MOESM4_ESM.xlsx-SDC4_Co-IP_-_ARF_Regulators-Gene_Name
Caption: understand how CAR peptide regulates ARF6 activity. We previously demonstrated that phosphorylation of SDC4 tyrosine-**1**  Supplementary Dataset 1

Paper: PMC10700342
